Paper: PMC3918143
Source: Rummagene, which extracts columns of genes from supplementary tables. Genes are given as human symbols even where the study used another organism, and not in the table's order.

Column: 1750-1172-9-12.nxml--Gene
Caption: WES identified 41,639 SNPs and indel variant positions, of which **2**  Apparently homozygous variants in WES data of II:4 remaining after stringent filtering (see Results)POMCIMPG2PHACTR1TAS2R38ERMP1MRRFGLE1HCFC2RBM19SPTBN5DUS2LAP1G1ZFHX3WWOXABCG1
Genes (15): ABCG1, AP1G1, DUS2, ERMP1, GLE1, HCFC2, IMPG2, MRRF, PHACTR1, POMC, RBM19, SPTBN5, TAS2R38, WWOX, ZFHX3
